Paper: PMC6592905 (part 5 of 5)
Source: Rummagene, which extracts columns of genes from supplementary tables. Genes are given as human symbols even where the study used another organism, and not in the table's order.

Column: 41598_2019_45047_MOESM3_ESM.xlsx-DE_gene_list-Unnamed_16
Caption: > 2 and adjusted p-value < 0.05 of 3D-D0 versus 2D-D0 comparison. See Table **S2**  Table S2
Genes (1073): AARSD1, ABCB6, ABHD11, ABHD3, ACOT2, ADAM15, ADCK2, ADCY1, ADCY2, ADCY6, ADGRL2, ADISSP, ADRA2C, ADRM1, ADSL, AEBP1, AEN, AFP, AGO2, AGPAT1, AGPAT5, AGRN, AHCTF1, AHNAK, AIF1L, AIG1, AJM1, AJUBA, AK1, AK6, AKAP1, AKAP12, AKIRIN1, AKR1A1, ALB, ALDH1B1, ALDH6A1, ALG1, ALKBH4, ALPL, ALYREF, AMOTL2, ANKRD1, ANKRD11, ANKRD13B, ANKRD18A, ANKRD18B, ANKRD9, ANTXR1, AOC3, AP1S3, APELA, AQP5, ARFIP2, ARHGAP22, ARHGAP23, ARHGAP44, ARHGAP8, ARHGDIA, ARHGEF17, ARHGEF25, ARID1B, ARL16, ARL2, ARL6IP4, ARMH4, ARNT2, ASF1A, ASNS, ASS1, ATCAY, ATF3, ATF4, ATF6B, ATP1A1, ATP1B3, ATP6AP2, ATP6V1C1, AUNIP, AUP1, AXL, BACC1, BAK1, BANF1, BAX, BAZ1B, BCAM, BCAR1, BCCIP, BCL3, BCL9L, BCLAF1, BCORL1, BIK, BIN1, BLCAP, BLMH, BLTP2, BLVRA, BLVRB, BRCA1, BRD2, BRD7, BRI3, BTF3, BUD23, BUD31, BZW1, C15orf61, C16orf46, C19orf25, C19orf33, C19orf47, C1orf21, C1orf216, C2CD2, C4orf36, C6orf132, C6orf141, CABYR, CACNG8, CACTIN, CACYBP, CADM3, CADM4, CALR, CAPN10, CARS1, CAVIN1, CAVIN4, CC2D1B, CCDC136, CCDC137, CCDC142, CCDC144A, CCDC28B, CCDC6, CCDC69, CCDC86, CCDC88C, CCN1, CCND3, CCT7, CCT8, CCZ1, CCZ1B, CD70, CD82, CDC123, CDC20, CDC42SE2, CDCP1, CDK18, CDK7, CDV3, CEBPA, CEBPZ, CEP85, CEPT1, CERS5, CGN, CHAF1A, CHD4, CHDH, CHMP4A, CHMP7, CHP2, CHRNA4, CHST13, CHST6, CITED2, CLASRP, CLCN3, CLDN19, CLN6, CLSPN, CMTM7, CNKSR2, CNN2, CNOT3, CNOT7, CNPY2, COA7, COL26A1, COL9A3, COMTD1, COPS6, COX11, CPOX, CPT1B, CRB2, CRIPTO, CRK, CRTC2, CS, CSKMT, CSNK1A1, CSNK1E, CTSA, CTSZ, CUEDC1, CXCL14, CYB5R2, CYCS, CYP2S1, CYP51A1, DAB2IP, DAP, DAZL, DCAF4, DDAH2, DDI2, DDX11, DDX46, DDX47, DDX51, DEF8, DEGS1, DEPP1, DFFA, DHRS3, DIABLO, DIAPH2, DIS3L, DNAJB6, DNAJC18, DNAJC7, DNASE2, DNER, DOHH, DOK4, DPF2, DPP9, DRC11, DRG1, DSG2, DYDC2, DYNC2I2, EBNA1BP2, ECHS1, ECI1, ECSIT, EEF1A1, EEF1B2, EEF1D, EEF1G, EGFL8, EGLN2, EGLN3, EHD2, EHD4, EHMT2, EIF1, EIF1AX, EIF2S2, EIF3E, EIF3G, EIF3I, EIF4B, EIF4EBP1, EIF4EBP3, EIF4G3, EIF5AL1, EIF6, ELAC2, ELF3, ELL3, ELOC, ELOVL1, EME2, ENDOG, ENTREP1, EPHB4, EPM2AIP1, ERCC3, ERH, ERP29, ETV7, EXOSC10, EXOSC6, EXOSC9, F2R, FABP1, FABP5, FADD, FADS3, FAHD1, FAM111A, FAM120A, FAM133B, FAM3C, FARSA, FAXC, FBH1, FBXL18, FBXO17, FBXO2, FBXW5, FDX2, FDXR, FEM1A, FEZ1, FEZF1, FGB, FGD1, FGF2, FGF22, FGFR3, FGFRL1, FH, FKBP10, FKBP2, FKBPL, FLII, FLNC, FMC1, FN1, FOXO4, FOXRED1, FPGS, FRAT2, FTSJ3, FXR2, FZD9, GABARAP, GADD45G, GALM, GAN, GANAB, GAPDH, GAREM2, GARS1, GAS6, GASK1A, GATAD1, GATB, GATD1, GEMIN2, GGT1, GIPC1, GIT1, GJA1, GLI1, GLS2, GNAZ, GNB1L, GNB5, GNG10, GNL2, GNL3, GNPTAB, GOLGA2, GPC4, GPR155, GPRC5B, GPRC5C, GRHL2, GSDMD, GSG1, GSK3A, GTF3C5, GULP1, H1-2, H1-3, HACD1, HAUS6, HAUS7, HAX1, HCFC1R1, HECA, HIBADH, HIF3A, HIGD1A, HLA-E, HM13, HNRNPA1, HNRNPA1L3, HNRNPC, HPS1, HS3ST3B1, HSP90AB1, HSPA1B, HSPA5, HSPB8, HSPBP1, HSPD1, HSPE1, HSPG2, HYAL3, HYOU1, ID1, ID4, IDH1, IDO1, IFRD2, IFTAP, IGF2BP1, IGFBP3, IL17RE, ILRUN, INHBA, IQCB1, IRF3, IRX2, IRX3, ISOC2, ITIH5, ITPA, JADE1, JDP2, KANSL3, KCNJ6, KDM1A, KIAA1143, KIFC2, KLF15, KLHL21, KPNA6, KRT18, KRT19, KRT8, LAMA5, LANCL1, LARGE2, LATS2, LAYN, LHFPL6, LIMCH1, LIMS1, LITAF, LLPH, LNPEP, LOC102724159, LOC102724200, LPCAT1, LPCAT3, LPCAT4, LPGAT1, LRP1, LRRC2, LRRC42, LRRC59, LRRN1, LUZP1, LUZP2, LYPLA1, MAMDC2, MAP1A, MAP1LC3B, MAP3K20, MAP4K4, MAPK12, MAPK6, MAPK8IP1, MAPKBP1, MARVELD1, MARVELD3, MAVS, MCM4, MCOLN2, MECP2, MED14, MEPCE, METTL2A, METTL2B, METTL8, MFGE8, MFHAS1, MGAT1, MICAL1, MIX23, MKNK2, MMP14, MMP24, MMS22L, MOB1B, MOCOS, MON1B, MORF4L1, MOV10, MPDU1, MPHOSPH6, MRE11, MRGBP, MRM2, MRPL23, MRPL38, MRPL43, MRPL53, MRPL54, MRPS12, MRPS15, MRPS17, MRPS18B, MRPS26, MRPS28, MRPS9, MRTO4, MSRB1, MT1E, MT1F, MT1H, MT2A, MTAP, MTFP1, MTLN, MTMR14, MTSS2, MTX3, MYH2, MYH6, MYL12B, MYL9, MYO10, MYO18A, MYO1C, NAA10, NAA40, NAA50, NAA60, NABP2, NACC1, NADSYN1, NAPRT, NASP, NCKAP5L, NDUFA11, NDUFA13, NDUFA5, NDUFAF2, NDUFAF7, NDUFB10, NDUFB4, NDUFB6, NDUFB9, NDUFC1, NDUFC2, NDUFS5, NDUFS8, NDUFV2, NEBL, NECTIN2, NEK8, NEXN, NFKBIB, NFX1, NFYA, NHEJ1, NKAIN1, NKAIN4, NKIRAS2, NMT1, NNAT, NOC2L, NOL7, NOL9, NOM1, NOMO1, NOP56, NOSIP, NPFFR1, NPIPB2, NPM1, NPW, NQO2, NSMF, NSUN2, NT5C2, NTMT1, NUAK2, NUB1, NUCLEOLIN, NUDC, NUDT4, NUFIP1, NUMBL, NUP50, NUP98, NUTF2, OBI1, OGFR, OGG1, OLFM1, OLFM2, OLFML2B, OPA3, ORAI2, OSTC, OSTF1, OTX2, P3H3, PABPC1, PAIP1, PAIP2, PAIP2B, PAK4, PARD6A, PAWR, PBX2, PCDH18, PCDH7, PCDHA12, PCSK7, PDE4DIP, PDGFRB, PDIA3, PDLIM2, PDZRN3, PET100, PFDN6, PFN1, PGAM1, PHACTR2, PHC1, PHETA2, PHF20, PHKG2, PHLDA3, PIK3C2A, PIK3R2, PIPOX, PITPNM1, PKP2, PLAUR, PLCL2, PLCXD1, PLEKHB2, PLEKHG4B, PLEKHG6, PLEKHH3, PLEKHJ1, PLP2, PLPP2, PLPPR3, PLXNB2, PMM1, PNPLA2, PNPLA3, PNPLA5, PNPT1, PODXL, POLD4, POLH, POLR1G, POLR2L, POP7, PPIB, PPIC, PPIL1, PPM1J, PPM1L, PPP1R12C, PPP1R26, PPP1R3B, PPP2R3A, PRDM14, PRDX1, PRELID1, PRKAG1, PRKAR2B, PROCR, PRODH, PROM1, PRPF19, PRPF6, PRSS53, PRXL2A, PSAT1, PSMB7, PSMB8, PSMC1, PSMD4, PSMD8, PSMD9, PSME2, PSMG1, PSMG4, PSPC1, PTGIS, PTMA, PTPMT1, PTPN14, QPCTL, QTRT1, RAB11FIP1, RAB1B, RAB34, RAB38, RAB42, RAB5C, RAB5IF, RAB6A, RABGGTB, RABL6, RACK1, RAD1, RAD23B, RAD50, RALY, RANBP1, RAP1B, RARG, RASL10B, RBBP4, RBBP5, RBBP8, RBM10, RBM8A, RBMS1, RBPMS2, RCC1, RCC2, RCN2, RDX, REEP4, RELB, RER1, RFC2, RFC4, RGMA, RGS5, RHOBTB3, RHOC, RHOF, RIF1, RIOX1, RIPOR2, RNASEH1, RND1, RNF157, RNF2, RNF215, RPL10, RPL10A, RPL11, RPL12, RPL13A, RPL14, RPL17, RPL18A, RPL19, RPL21, RPL22L1, RPL23, RPL23A, RPL24, RPL26, RPL26L1, RPL27, RPL29, RPL3, RPL31, RPL32, RPL34, RPL35, RPL36, RPL36A, RPL36AL, RPL4, RPL41, RPL5, RPL6, RPL7, RPL7A, RPL7L1, RPL9, RPLP0, RPLP1, RPRD1A, RPRML, RPS10, RPS11, RPS12, RPS14, RPS15, RPS17, RPS18, RPS2, RPS20, RPS23, RPS24, RPS25, RPS26, RPS27, RPS27L, RPS28, RPS3A, RPS4X, RPS4Y1, RPS6KA1, RPS7, RPS8, RPS9, RPSA, RRAGD, RRM2B, RRP12, RRP15, RRP7A, RRS1, RSL1D1, RWDD1, SALL2, SAMHD1, SARNP, SART1, SAT2, SBDS, SCAF11, SDC2, SDF2L1, SDHAF2, SDHD, SEC22B, SEC61A1, SELENOT, SEPTIN11, SERTAD1, SET, SETD1A, SEZ6, SF3A3, SF3B3, SFXN4, SH2B3, SH3BP5L, SH3GL1, SHISA9, SIMC1, SIRT7, SIVA1, SKI, SLC16A1, SLC16A10, SLC19A3, SLC1A3, SLC25A29, SLC25A5, SLC26A6, SLC35B4, SLC38A4, SLC39A1, SLC45A3, SLC50A1, SLC52A2, SLC66A1, SLC7A2, SLC7A3, SLC7A5, SLFN13, SMC5, SMPD4, SMS, SNAPC4, SNF8, SNRNP35, SNRNP40, SNRPA, SNRPA1, SNRPC, SNRPD3, SNRPE, SNRPF, SNRPN, SNURF, SNX17, SNX22, SNX5, SOCS1, SOCS3, SOD3, SOX15, SOX2, SOX21, SPG7, SPHK2, SPIN2A, SPOUT1, SPSB2, SPTBN2, SRCIN1, SRGAP2C, SRP14, SSU72, ST13, ST3GAL4, ST8SIA3, STAT3, STK17A, STRADB, STUB1, STX10, SUGT1, SUMO1, SUMO2, SUPV3L1, SWAP70, SWI5, SYDE1, SYK, SYMPK, SYNGR2, SYT10, SYT6, TAF11, TAF2, TAF9B, TAFA4, TAGLN2, TALDO1, TARBP2, TARS1, TARS2, TBC1D2B, TBCA, TBCC, TBKBP1, TCEA1, TCOF1, TDG, TECR, TEF, TEK, TFAP4, THBS1, THOC3, TIMM10, TIMM13, TIMM44, TIMM8B, TK1, TLCD2, TLK2, TM7SF3, TMA7, TMC6, TMED7, TMEM106C, TMEM11, TMEM114, TMEM115, TMEM120A, TMEM161A, TMEM183A, TMEM192, TMEM200B, TMEM223, TMEM254, TMEM47, TMEM88, TMSB4X, TMX2, TNFRSF10A, TNFRSF11A, TNFRSF25, TNNT2, TOMM40, TOP1MT, TOR3A, TOX4, TP53I13, TPM1, TPM2, TPRA1, TPT1, TRABD, TRABD2A, TRIM22, TRIM25, TRIM26, TRIM56, TRIM65, TRIM71, TRNAU1AP, TRNP1, TRPM7, TSEN15, TSEN54, TSPAN14, TSPAN33, TTF1, TTLL12, TTN, TUB, TUBB3, TUBG1, TULP3, TUNAR, TWF1, TWF2, TYMS, TYRO3, TYW1, TYW1B, TYW2, UBE2G2, UBE2K, UBE2S, UBR4, UNC119, UPP1, UQCR11, UQCRB, URB1, USO1, USP12, USP9X, UTP20, UXS1, VASN, VDAC1, VEPH1, VGLL3, VKORC1L1, VOPP1, VPS16, VPS8, VWCE, WDHD1, WDR46, WDR5, WDR62, WDR74, WIPF3, WNT10B, WNT4, WTIP, WWC1, XIAP, XKR8, XPOT, YBX1, YBX3, YTHDF1, YWHAZ, ZBED1, ZBTB24, ZBTB42, ZBTB7A, ZBTB8A, ZBTB9, ZCCHC4, ZDHHC24, ZDHHC8, ZFTA, ZIC3, ZNF106, ZNF140, ZNF141, ZNF185, ZNF205, ZNF212, ZNF32, ZNF37A, ZNF394, ZNF426, ZNF430, ZNF431, ZNF480, ZNF566, ZNF593, ZNF618, ZNF639, ZNF668, ZNF669, ZNF672, ZNF692, ZNF714, ZNF766, ZNF773, ZNF784, ZNF791, ZSWIM8
